Paper: PMC8523079
Gene lists read by software from the paper's tables and supplementary files (Rummagene). Names were converted to human gene symbols, whatever the organism studied; row order is not kept.

Column: ppat.1009742.s011.xlsx-Sheet1-Panel_1_Cryo_Activation_Cohort
Caption: (v/v) containing FcR blocking reagent (Miltenyi Biotec) with fluorescently labeled antibodies as indicated in **S2 Table**  Antibodies used for study.(XLSX)  Click here for additional data file
Genes (21): ACE AXL C5AR1 CCR2 CD14 CD163 CD19 CD274 CD33 CD40 CD5 CD86 CEACAM8 CX3CR1 CXCR3 FUT4 IL3RA NCAM1 THBD TREM1 XCR1

Column: ppat.1009742.s011.xlsx-Sheet1-Panel_2_Age_effect_ACE2_cohort
Caption: (v/v) containing FcR blocking reagent (Miltenyi Biotec) with fluorescently labeled antibodies as indicated in **S2 Table**  Antibodies used for study.(XLSX)  Click here for additional data file
Genes (22): ACE ACE2 AXL C5AR1 CCR2 CD14 CD163 CD19 CD274 CD33 CD40 CD5 CD86 CEACAM8 CLEC10A CX3CR1 CXCR3 FUT4 IL3RA NCAM1 THBD XCR1

Column: ppat.1009742.s011.xlsx-Sheet1-Panel_3_Ki67_Cohort
Caption: (v/v) containing FcR blocking reagent (Miltenyi Biotec) with fluorescently labeled antibodies as indicated in **S2 Table**  Antibodies used for study.(XLSX)  Click here for additional data file
Genes (16): AXL C5AR1 CD14 CD163 CD19 CD274 CD33 CD5 CD80 CD86 CEACAM8 FCAR FUT4 IL3RA NCAM1 THBD

Column: ppat.1009742.s011.xlsx-Sheet1-Panel_4_Progenitor_Cohort
Caption: (v/v) containing FcR blocking reagent (Miltenyi Biotec) with fluorescently labeled antibodies as indicated in **S2 Table**  Antibodies used for study.(XLSX)  Click here for additional data file
Genes (16): C5AR1 CD14 CD163 CD19 CD33 CD34 CEACAM8 CSF1R FCAR FLT3 FUT4 IL3RA IL7R KIT NCAM1 THBD

Column: ppat.1009742.s011.xlsx-Sheet1-Panel_8_T_B_2
Caption: (v/v) containing FcR blocking reagent (Miltenyi Biotec) with fluorescently labeled antibodies as indicated in **S2 Table**  Antibodies used for study.(XLSX)  Click here for additional data file
Genes (12): CCR4 CCR6 CD14 CD19 CD27 CD38 CD4 CD8A CXCR3 CXCR5 NCAM1 SDC1

Column: ppat.1009742.s012.xlsx-S4-Population
Caption: compared to healthy donors when excluding hospitalized non-COVID-19 patients from the control group (see **S3 Table**)  P values for boxplots.(XLSX)  Click here for additional data file
Genes (10): ACE CCR2 CD163 CD274 CD33 CD40 CD86 CX3CR1 CXCR3 DGAT2L6

Column: ppat.1009742.s012.xlsx-S8-Population
Caption: compared to healthy donors when excluding hospitalized non-COVID-19 patients from the control group (see **S3 Table**)  P values for boxplots.(XLSX)  Click here for additional data file
Genes (9): CCL2 CSF2 CXCL8 FLT3LG IL10 IL17A IL18 IL33 IL6

Column: ppat.1009742.s013.xlsx-Correlation_with_IFN1_score-Correlation_of_plasma_protein_abundance_with_the_IFN1_plasma_protein_score_related_to_Fig_4h
Caption: protein itself was also detected in plasma samples and correlated with the IFN1/3 score (**S4 Table**)  Correlation of plasma protein abundance with the IFN1/3 plasma protein score.(XLSX)  Click here for additional data file
Genes (13): AXL CD38 CXCL10 CXCL11 GMPR IFNL1 NT5C3A PNPT1 RIGI SAMD9L TLR3 TNFSF10 TRIM5
